Paper: PMC6916389
Gene lists read by software from the paper's tables and supplementary files (Rummagene). Names were converted to human gene symbols, whatever the organism studied; row order is not kept.

Column: APHA-228-na-s003.xlsx-SupplTabIW2-Unnamed_2
Caption: with VASP and PKA to translate kinase signalling pathways into actin cytoskeleton remodelling (Table **S2**)  Click here for additional data file
Genes (2076): TEX10, SLC25A17, MRPL50, PFDN1, MOGS, PRPF40A, C1orf174, ARPC3, HDAC2, USP10, AP2A2, STOML2, H1-5, SETX, GEMIN5, DOCK9, ANXA1, ANAPC4, RBM15, KIF2C, DOHH, DNAJC13, SURF6, USP7, RPS12, FASN, PTPN11, TUBB, KIF5B, TUBA4A, BRCC3, PABPC4, XPO1, DCTN4, DAXX, NMT1, SMARCA5, PPIH, CCT7, TXNDC5, CCN1, GCAT, MTDH, H1-3, CCDC50, COXFA4, H4C1, B2M, HADHB, NOC2L, SMAD1, RBM22, KIF2A, FBL, PSMC6, UGP2, ATP5PD, USO1, AFG2A, MAT2A, HIVEP3, APP, LARS1, PRMT5, DCTN6, SFPQ, ITPA, ELOC, HMGA1, EIF4B, ATP5PO, NOP10, SPOCK1, NOL6, ERI3, PKM, ALDH16A1, HTRA1, OGA, ZYX, WNK1, NOP53, UTP11, DYNLT1, PALMD, PSIP1, DNPEP, ASF1B, HMGB2, CPSF6, KPNB1, CLCC1, NUDC, TARBP2, RPS27L, MRPS31, TUFM, DPF2, ARHGEF2, PAICS, STAT1, RECQL5, SMARCB1, PAFAH1B2, TRAPPC2L, UBE2N, GLG1, TOE1, DYNC1H1, EXOSC5, GNPNAT1, LYPLAL1, PTPN1, EPB41L3, FARP1, REEP4, CAVIN3, PML, NUCLEOLIN, ZCCHC3, SDAD1, CRIP2, RPS8, LSM6, MAP7D1, AK2, MYEF2, UTP25, NOP56, PDCD11, UBTF, DDOST, METTL2B, CIAO3, GSK3B, PDF, TCP1, LSM12, RTCA, PCMT1, MRPL10, UQCRH, GGACT, APTX, XRCC6, FGA, PSMD7, ACTG1, SMARCE1, IFIT5, STOM, CDC5L, ZNF444, PGD, NOL10, ASPHD2, FAM114A1, MRPL47, CDC37, AP1B1, EIF4A2, CCDC42, RPL21, EXOSC10, MRPL28, TBCC, PRDX2, PA2G4, CPOX, GNA13, NTMT1, LMF2, CHAC2, SEC23B, SPTBN1, SAMD4B, MRTO4, MRPS6, BAZ1B, ABCE1, KCTD12, HNRNPR, HDGF, PARP12, TRIM28, PSMD13, MAVS, AKR1A1, HEATR1, PNP, TSG101, CTSB, PDP1, PFN2, LOXL2, EIF2B2, GRB2, RPLP2, NCBP1, MYO1D, DUSP23, AGO2, CKAP5, PSMA2, GCN1, DNAJB1, COL18A1, HAPLN1, MT-ATP8, CHLSN, LGMN, VCAN, MRPS9, RPN2, MRPL15, TIGAR, PPME1, IFI16, PPIA, ACOT7, POLR2C, WDFY1, HSD17B8, DYNC1I2, HCLS1, HK2, TRA2A, GRB10, OGDH, INPP5D, LRPPRC, COL8A1, DHX37, NONO, H3-7, DSC1, YWHAE, HCCS, LSM2, SMC3, CFAP20, CCT2, OTUB1, STXBP3, IDH3B, MDK, EIF2A, BUB3, GAR1, TSR1, CSRP1, FSCN1, AKAP8, ECI2, HSPA9, LPP, SEC24B, GOSR2, TARDBP, COPS3, NME1, VRK2, LIMD1, RPS11, ILK, MRPL49, SULT1B1, KDELR2, RAB5B, TTN, VPS37B, PIR, SF3B4, CACYBP, GOLPH3, GGA1, SRPK1, PPP1CB, LYAR, RAD23B, SNRPD2, SMC1A, NT5DC2, BCL10, CSNK1A1, DIP2B, DAZAP1, FAM168B, KATNAL2, PTDSS1, CBR3, PUF60, CAND1, PPIL1, VDAC2, ACYP2, TTLL12, COPZ1, THYN1, NADSYN1, ZNF326, UBE2L3, TUBB8, PSMA4, NGDN, SCAF11, GNAI2, RPL35, SMURF2, CARM1, NDUFS1, GART, SUGT1, PSME1, MRPL23, MTMR9, PPP1R18, KRT18, RBM4, THUMPD1, NOP58, PPM1F, PWP2, SAP18, EXOSC2, SSRP1, CSNK2A2, SMCHD1, NOS3, NOSIP, NPEPPS, S100A2, MYL12B, ERG, NDUFS7, CMC1, HSP90AA1, HSPB1, TPMT, GFER, RBM10, GNG12, SOD2, GTPBP1, WDR18, PEX19, MTPAP, ACSS2, ACTR2, TNPO1, SDCBP, STK39, TRIM47, AKR7A2, ATOX1, MTREX, RPS4X, CFL1, PRKDC, DAPK3, ISG15, GNL2, SCOC, TBCEL, NDUFV1, PSMC2, ATP5F1C, PICALM, DHX30, SLC25A1, CEBPZ, PSMD4, RASA1, SYF2, HNRNPM, MRM3, GSPT1, RPS9, UPF3B, RAB14, ANP32A, CTSA, IHO1, RAB18, GLRX, RECQL, CCS, CCT4, CAPRIN1, MPST, TCF25, RPL27A, FAR2, PUS1, ASCC2, RPS3, CPT1A, PFDN4, NUDT15, MTHFD1, SSR1, PSMB2, VAMP5, CMPK1, MTA2, TOM1, PSMB3, EIF5B, NCKAP1, DBN1, HBS1L, COX17, PLAA, PITHD1, RPL10, LSM8, TOR1AIP2, NASP, NXF1, GCLM, URB2, SF3B6, PFDN6, MVP, UTP4, NDUFA8, HCFC1, ESD, PRSS23, RBM12, TBC1D24, TJP2, SEC24C, VAT1, AP2B1, UNC45A, NSD2, LTV1, EIF3D, CASP3, NDUFV2, CALU, CAVIN2, PEPD, CALD1, GLRX3, WARS1, FNDC3B, CHD3, BKGD, HACD3, PDLIM1, NOL9, SWAP70, SF3B5, YY1, GRWD1, TPM1, FLNA, RRS1, SNTB2, ZNF22, AKAP12, ATAD3A, SLC25A6, GMPPB, WDR75, COPS5, SRSF10, NUP62, FN3KRP, PPP2R2A, RRBP1, SRRM1, UBA5, SORD, CBX3, LYPLA2, NRP1, MTG2, PPP4C, RBMX2, JUP, RRP12, HMGXB4, RNF25, MAPK1, BANF1, FARS2, PRKCH, PSMD3, PREX1, AP3S1, GLYR1, PELP1, PECAM1, ZCRB1, EFHD2, GOT2, CEP164, CNN2, WDR43, SDHA, TUT7, NOC3L, MRPL3, SPATS2L, GRSF1, EIF2S2, PHF6, PBXIP1, UPF2, ZC3H8, EHD2, ATP5F1B, EPPK1, EEF2, CTNNA1, HNRNPAB, DHX57, BCCIP, SEC23IP, CSE1L, ZNF207, MMRN2, GRAP, CRKL, GSTM3, MRPL1, CCDC124, PPP2R5D, UBE2I, ZC3H4, CSNK1D, LSG1, MAGED2, MRPS5, FRG1, RPL27, GSTM2, RARS1, ADISSP, EXOSC7, ZNF592, YRDC, RSL24D1, PDYN, PIK3CA, LAMB1, MRPL37, PALM2AKAP2, STAU1, PDCD6IP, RBM28, EXOSC8, ASF1A, ELP1, REXO4, CAPNS1, CSRP2, DNAJC2, LBR, PABPC1, DKC1, EEF1D, POLR1C, TMEM33, GPATCH4, SMAP1, HNRNPH1, EBNA1BP2, MPHOSPH10, DCD, FAM120A, ARPC5, MRPL44, PRPF3, NOP2, EXOSC4, GATD3, SSBP1, RPA2, LGALS7, AIMP1, FAM168A, SRSF11, IPO7, SERBP1, TRAM1, MKI67, POLR2I, DDX27, FCF1, ACP6, UBR7, KLC1, PARK7, ISOC2, ACOT9, ATG7, TOP1, SH3GL1, ZNFX1, NUDCD1, NDUFA5, SORBS3, FN1, G3BP2, RPN1, GTF2A1, ARR3, ATP5MK, RBBP4, LUC7L2, NDUFA13, PLD3, CTBP2, ZFR, SNRNP70, GSDMD, TOMM22, MRPL4, EIF3L, COPS4, RASIP1, COASY, SKIC8, TECR, NTAN1, MYL6, SNRNP40, MICU1, NSUN2, PRPF31, L3HYPDH, AASDHPPT, PTPRE, MRPS14, C1QBP, DDX39B, SNX6, POP1, HIGD1A, PITPNB, NPC2, GMDS, IMMT, FLNB, SEC13, ANXA11, PARVA, LUZP1, UFC1, CAVIN1, MRPL16, RAI1, IGF2BP2, C4orf36, ACSL3, TMX4, ERH, HDGFL2, SSR4, CLTCL1, RPL32, DDX3Y, RPP30, TRIM26, TMLHE, EIF3A, RPS5, MRPS33, PNPO, SMARCD2, SNX1, ZNF800, AFG2B, UQCRC1, SNRPD1, ZNF185, WDR4, GNB1L, DSTN, CMSS1, PPIL3, TPT1, U2SURP, MRPL14, LMNB2, COPS2, PPA2, RAN, GNB1, MCTS1, BORCS6, PTRH1, ANKRD17, RPL31, RPL30, PSMB4, PSMF1, PNMA2, SRP14, EIF4A1, H1-4, RCC1, STT3B, PDLIM4, PDIA6, PLOD3, IMPDH2, SF3A1, ABRACL, RBM42, DMAP1, NDUFA12, RPS19BP1, DDX6, SRBD1, CHTOP, RPL15, PSMD8, ETF1, ACTN1, MT-ATP6, LYPLA1, CNP, SRSF4, VASP, PSMA5, RPA1, BPNT1, PRDX4, RPL24, CSDE1, LRRC59, ARCN1, UBA1, ELOA, NES, UBXN1, CAPZA2, TBC1D15, SRPRA, TIPE1, RPS14, SEC24D, PDCD4, TXN, EXOSC1, OGFR, NAA40, TRIR, SHC1, ECHS1, DHX29, ASPH, PSMD10, RPL8, PCBP2, TATDN1, DHX9, TARS2, GPX4, SERPINB8, PTCD3, RPL38, VARS1, ATP6V1B2, PYCARD, RTCB, H1-0, PRPF6, GNL3L, ARL1, NARS1, PSMC4, SRSF2, YWHAB, CDK9, ERP44, ATP5F1A, CAPZB, NANP, MRPL45, PLCG1, ACAD9, FDPS, DIS3, RRP8, DAP3, RTRAF, NOL11, EIF2B1, LDHB, NDUFA2, VAV2, PMPCB, HNRNPD, TRIOBP, KLHL4, SRSF9, TRIM21, TFPI, ARFGAP3, ALKBH5, NSF, FERMT2, FTSJ3, ACLY, WDR55, COPB1, RBM5, ACTR1A, COMT, DGKA, NDUFA10, NOP14, RCN1, SHMT2, RANBP2, TSPYL5, MRPS34, DDX39A, PGAM5, UTP6, PTPN12, VPS26B, NDUFS6, LUC7L3, SAMHD1, MAPK3, TPP2, ILF2, SLC28A2, TMPO, EXOSC3, WDR46, ABI3, SRGN, DCAF13, SEC61B, SNRPE, SNRNP200, PATZ1, CMBL, CHERP, LRRC47, EIF2B4, HNRNPF, DNAJB6, S100A13, DNAJC10, UTP20, GID8, CBR1, YWHAG, MRPL38, PRPSAP2, AKAP17A, RPL22L1, ELP3, CIAPIN1, MYBBP1A, PPP1R14B, SURF4, YME1L1, RPL34, RBBP6, CNRIP1, EIF3F, CKAP4, YTHDF2, RPS15, WFS1, MRPL12, AARS1, RCN2, EIF3G, P4HA1, DDX1, URB1, BLVRA, RPL36, PRDX1, DDX3X, PPFIBP1, DDX41, SLAIN2, RBMS1, NPM3, SP100, RBMS2, UFM1, COPG1, MECP2, POLR2B, NHP2, SPR, LDHA, TRIM5, ELOB, RRM2B, PUS7, NHERF2, OBSCN, ACAN, GPD2, DDX24, NIFK, DDX18, LSM14A, FUBP3, DPY30, EMD, PRPSAP1, PARN, PPP1CC, MRPS18C, NIP7, CTPS2, ADRM1, ADSL, PPP4R1, QPCTL, POLA1, ACOX1, PPP2R1A, RAB34, NDUFS3, NKAPD1, GSTO1, VRK1, PAIP1, DDX21, ARPC2, DOCK5, CIAO1, C1orf35, LIMA1, MRPL54, ZC3HAV1, RPL12, HEATR3, ACTN4, GTF3C1, CCT6A, CCAR2, GMPPA, WDR74, IVNS1ABP, ANXA7, BUD13, BCAT1, FABP5, UTS2, POLDIP3, HSPE1, MRPS12, UPP1, ACTR1B, RRP1B, NAMPT, ABCF1, MRPS27, DDX54, RBM14, ASRGL1, KHDRBS1, PSMD1, DDX56, CAP1, PPOX, RBM7, MRPS23, PPP1CA, FARSB, EFEMP1, AZGP1, KPLCE, TSLIG3B, PSMD2, WDR1, COPS9, FGD5, MRPL24, WDR45B, MEST, RUVBL1, BMS1, SCARF1, VAPA, RRM1, U2AF2, ILF3, SMAD2, PCBP1, SULF2, MYO5A, GSTK1, PRP4K, ARHGDIA, ATP6V1E1, DNMBP, MAPK15, ACTB, CDC42, NUDT16L1, PATL1, MRPL21, CIRBP, ZNF622, SCD5, ATP5PF, LACTB2, VIM, ACAT2, ALKBH4, DDX17, DDX10, NUP88, SPTAN1, NHSL2, SLC16A3, MMRN1, LIMS1, UQCRC2, DAB2, DDX31, RPP40, FLYWCH2, RPL19, PSMD12, PUM3, ROCK2, PSMD9, GARRE1, RPS29, POLR2D, PRMT1, ERLIN2, FABP4, FXR1, CLTC, EMG1, RAB5C, ALDH2, HHIP, DEK, DCTD, KIN, LANCL1, MRPS16, STAU2, ARL6IP4, RO60, MPG, HPRT1, CDC27, ERLIN1, MYH9, SRSF6, FHOD1, PRKAR2A, FMR1, PSMG1, DNAJC9, MAP2K4, DDX55, HSPA14, AGO1, NIT1, PGM2L1, BOP1, CIAO2B, DDX5, RPL18, RPIA, FKBP11, NRGN, RBPJ, CSK, CLEC14A, NAP1L1, CAPZA1, COPA, RAE1, MCM5, FLAD1, RPL6, MTAP, RPP14, YWHAZ, MRPL52, SUPT16H, VBP1, PTK2, MSH2, C8orf33, PRPF19, C11orf98, PSMD14, SKP1, SRSF5, KRT2, RIOK2, COPE, LLPH, RFC2, GNAS, CPNE1, PTGES3, EIF2B3, SNAP23, EIF3E, LARP1, BYSL, CBX5, MRPL19, SBSN, CUL3, RPF2, RAB11FIP5, ENG, NDUFA9, TRMT112, CTCF, CLTA, EIF4E2, PITPNA, TECPR1, RPS24, MARK2, MAP4K5, ARHGAP28, VPS28, PRPF38B, IQGAP1, RPL28, CPSF2, MARCKS, GTF3C6, NOL7, GLUL, TRMT1, SGPL1, GNL3, LMNA, EXOSC9, H1-10, DNM1L, RPS21, PRKCSH, AP2S1, NCK1, PSMA1, P4HB, RNH1, GIMAP8, SERPINE1, RNF10, ARF5, HNRNPUL1, SRPX2, DYNLL1, PTBP3, HSD17B4, SLC13A4, KBTBD4, GSTP1, PSMC3, ETHE1, PON2, MYO6, LAP3, YBX1, RAI14, PXN, PLS3, DNAJC7, MYD88, BRIX1, CCNK, RPS2, PMM2, ANAPC7, STRAP, ENO1, SMG6, CAPN1, PRPS1, PIP, HSD17B10, SEC61A1, ITGB1, R3HCC1, TCERG1, GTF2I, ZC3H15, INPP4A, PNPLA6, SERPINB12, XRN1, CARS1, APOBEC3C, HDLBP, POLR1E, EXD2, MOCS2, DCTN2, MRPL9, PRPF8, ZCCHC17, CLIC2, DNAJA2, PSME2, RPS6, SMYD5, TBCE, G6PD, HMGCL, RUVBL2, CUL1, MCM7, MAT2B, SUZ12, MRPL40, RRP1, ARL3, CLIC1, TRIM22, RMP64, DDX52, EIF3B, MBD3, QKI, LAMC1, FTO, GM2A, COPB2, SPOUT1, GTF3C3, STIP1, PPP6C, CUL5, PFAS, CAPN2, TBL2, NAT10, MRPS25, OPA1, KHSRP, ARPC5L, EIF2S1, MRPL48, ZNF512, CAMK2D, PNKP, MSI2, SHROOM2, ADI1, COMMD1, UGDH, AKT1, EIF3K, PRRC2C, UTP14A, PAPSS1, ASL, KNOP1, RRP15, DIMT1, AATF, GALE, ANAPC10, GGH, INTS2, LAS1L, MRPS35, RPLP1, RPL18A, RPS16, FHL1, MRPL17, TIMM13, SPTY2D1, MAPRE2, FHL3, UBE2M, MBNL1, CTNND1, PITRM1, AHNAK, MTM1, SUN2, IMP3, ARF4, APPL1, BOLA2, DSP, CDYL2, ELL, NUB1, SRR, PARP1, SNRPA, HNRNPA0, GRN, AGK, FMNL3, ATXN2L, RPL23, DCTPP1, MTCH1, S100A7, OSTC, FLT1, HSPH1, IGF2BP1, SRP9, STK10, LRRC8A, CBS, GTPBP4, NAA15, HNRNPDL, RPL10A, MAK16, SART1, RFC3, NUDCD2, BMX, MTHFD1L, SRSF3, NT5C2, MMS19, PSPC1, HSPA4, DDB1, ARPC1A, PGK1, CASP14, MRPS22, CPPED1, UTP15, ADD1, TXNDC12, XRCC5, REXO2, SRP72, SNX18, EWSR1, AP3B1, REEP3, TOP2B, UTP23, SLFN11, RIOX2, NOP16, HSPA8, DDX50, CENPV, ACAT1, CMAS, FBLIM1, HSP90B1, XTBD1, IPO5, HADHA, NSUN5, AP3D1, RPL11, RFK, ATP13A1, IAH1, MCM3, SRSF7, NUMA1, AIMP2, RGS3, SETD7, AAK1, TRMT1L, MTX2, RABEP2, RPS20, SERPINB9, PES1, LARP7, SNRPF, TMOD3, PPAT, HP1BP3, ZNF598, NDUFA7, CTTN, NOB1, ZNF428, NPM1, DNAJA1, PSMD11, KRI1, MAP4K4, ABCD3, MRPS26, RSU1, NDUFB9, KPNA3, UBA6, IRF2BP2, CASP6, RER1, TBL3, GTF3C4, DOCK6, THOP1, PPP5C, SLIRP, VDAC1, SRPRB, MVD, FNTA, GADD45GIP1, SAMD4A, IARS1, PGM3, NMNAT1, PRDX6, SRP68, SON, RPL35A, SELENBP1, TRAP1, UTP3, EIF4A3, CDKN2AIP, NOP9, FAM120B, CASP10, DDX47, CCT3, ECSCR, VPS26C, ADA, SART3, METTL16, ITGA5, HNRNPA3, MTCH2, HNRNPC, EEF1B2, FGF2, NOC4L, SMU1, MLKL, RAB5A, DBNL, TSNARE1, PLPBP, DDX49, KPRP, PFKP, PDIA4, MMP1, SYNCRIP, PURA, MAP1B, ZCCHC8, TBCD, PDCD2L, CORO1B, RPL37A, IBA57, ELAVL1, CYFIP1, YBX3, WASF2, USP5, PRPS2, MSN, ACP1, LANCL2, UBE2A, SNRPA1, NKRF, RPS25, ABCF2, DYNC1LI2, ELP2, FN3K, PSMD6, SRP19, C5orf22, TPI1, MSRB3, ABLIM1, PAPSS2, RPL9, DFFA, TRIM3, RBP1, EDF1, EML3, PALLD, PABPN1, STRBP, AP3M1, RBBP7, MOV10, RPS3A, SLK, GFPT1, HSPG2, ISCA2, LYRM7, ARHGEF7, GPS1, DARS1, ZNF638, MACF1, TFB1M, EXOSC6, EIF3H, MAGEH1, ZNF799, DHX36, GDI2, MVB12A, TMA16, TRIP4, LSM14B, POP4, ESM1, KRR1, MCCC2, MTMR6, CTSD, TARS1, PTBP1, TMEM41B, PPIL2, TPM4, PSMA3, SLC25A11, HNRNPK, FUS, ATXN7L3B, RRP9, NUMB, PPA1, WBP2, GSR, DSG1, NUDT5, EIF4G1, ATP6V1A, TRA2B, GTF3C5, YWHAQ, KLHDC8B, AP2A1, LSM7, NSA2, LRRC57, AAMDC, DTYMK, CTPS1, PODXL, CSTB, PFKL, TUBA1B, MRPL13, MAP2K1, TOMM34, DNAJB11, GPX1, SUMO1, EEF1G, OAS3, UGGT1, SOD1, KPNA1, VWF, SLC4A1AP, CC2D1A, TRIM32, CALR, LYZ, SNRPD3, DUSP3, WDR82, HNRNPA2B1, PYGB, SRM, UTP18, TXNRD1, LRRC40, MRPS21, SERPINB6, CDK2, KPNA2, WDR5, RAB21, AP1M1, ASCC3, CNBP, CEP41, PPM1G, TRIM25, PARVB, THRAP3, ALDH1A1, NUFIP2, H1-1, SPATS2, TWF1, MAN2A1, CEP170, TRIP12, TRMT10C, BGN, POLR1A, RACK1, PRKRA, SERPINH1, ZC2HC1A, FAM76B, RPF1, NAPRT, RANBP3, GGCT, ACSF3, AGRN, RNPEP, NDUFS5, BID, GIMAP6, MARCKSL1, TERF2IP, WDR12, PURB, DHX15, SMARCC2, ACTR3, UIMC1, ACBD3, CNN3, MBOAT7, CHMP5, PFDN5, RNF214, BAG5, APEX1, GPD1L, CAV1, RPP38, RBM15B, ARPC1B, CPNE3, STAT5B, RPSA, SSB, RPS19, NEMF, DNTTIP2, PLOD1, LMNB1, VPS29, AKR1C3, NDUFS2, CANX, HNRNPU, PSMB1, SH3GLB1, GAPDH, RPS7, TRIM56, ALDOA, XRN2, POLR2M, EPRS1, FHL2, SRSF1, SEC24A, YWHAH, UBLCP1, CCT8, MEN1, GALK1, CHCHD3, MRPL11, NUDT21, UBA3, EFTUD2, RPL7, H3C1, PYM1, SF3B1, PTPN9, RANBP1, NANS, NOLC1, PLEC, ZNF346, IGF2BP3, RPL13, MRPS28, RPL23A, RHOG, BCLAF1, GFM1, SYNE2, RPL29, RAC2, NXT1, FBXO22, SERPINB1, KARS1, BRK1, FKBP8, S100A8, SDHB, FTSJ1, AHSA1, MRPS7, EIF2D, PAIP2, PPIB, LYSMD2, RPS28, CHMP7, PXDN, LPCAT2, SNRPB2, RPS18, FARSA, MORC2, WDR3, RPS15A, GSK3A, STAT3, RPS27, MPHOSPH6, PNO1, TCOF1, MACROD1, RCC2, DENR, MYH14, TEFM, PWP1, TSN, DDX51, FAU, ARHGEF1, SNRPC, TAGLN2, MYO9B, UCHL1, USP16, MTMR12, NME7, PBDC1, MEMO1, TBCB, DCAF7, ERI1, DLD, CDC73, RBM25, DNMT1, ALYREF, COLGALT1, ACOX3, PLRG1, THOC3, EIF6, OLA1, ZC3H7B, SF3B3, ARHGAP31, PKIG, GBE1, HBP1, FAM111A, RRP7A, MYO1B, SETD5, RPS13, CYFIP2, DNAJC21, B3GALT6, ALDH7A1, NMRK1, CDC16, EIF2AK2, RPL5, MAP1S, SLX9, MKRN2, POLR1B, TUBAL3, PPP2CA, HNRNPL, ENAH, POLR1D, S100A9, ATP5ME, ESYT1, RPS23, RANGAP1, PSME3, BCAS2, LSM5, PDS5B, CHN1, MRPS30, CORO1C, RFC1, POLR1G, PEF1, TUBB6, CCDC25, PRDX5, MTA1, ZC3HC1, HSPD1, NNMT, HSP90AB1, TRMT61A, HDGFL3, VPS26A, ISYNA1, AKAP13, SHMT1, EHD4, AIP, SRP54, CAMSAP2, RCL1, NAA10, ASTE1, FLNC, TFPI2, ARAP3, UPF1, LGALS1, ZNF687, UBE2L6, VCP, LASP1, WDR77, KIFC1, DLAT, DECR2, ISG20L2, PRDX3, METAP2, PDIA3, PINX1, EIF3M, CHMP1A, GSPT2, ESF1, PAK1IP1, MAP4, MRPL41, CHPF2, SF3B2, RALY, DCTN5, WDR36, CCT5, PAWR, HNRNPH3, CHORDC1, GIMAP7, MRPS18B, ACO2, ARRB1, MCAM, LARP4, RFC5, RBM19, RFC4, EIF4E, TGM2, SLC25A3, PHF5A, PDLIM5, SEC22B, RTTN, ACAA1, SND1, RPL7L1, NDUFS8, GMPS, EHD1, IMPDH1, NUBP2, IKBIP, PSMA6, HSPA5, ACSL4, RBM34, SPTLC2, NLE1, DPYSL3, TIPRL, MRPL46, TSLIG3A, TINAGL1, BTF3, UBE2B, RBM4B, ZC3HAV1L, CTSZ, CTSL, SLC25A5, DUT, AIF1L, ATG4B, YTHDC2, ADAR, TRMT2A, LRRC8C, DDX23, APLP2, SMARCA1, SMARCC1, ADK, MTHFSD, EIF3I, WDR6, MYH10, EEA1, ASCC1, MRPL22, PLOD2, SH3PXD2B, FNDC3A, ARL2, S100A11, POLR2H, DCPS, GOLGA2, METTL26, CDC40, TES, NAP1L4, CAD, VPS35, RPS17, SNU13, BLM, PRPF4, AHCY, RELA, PFDN2, SMNDC1, S100A10, MGP, MRPL58, NIBAN2, USP31, PHB2, PANK4, GANAB, MRPS18A, MGST3, OVCA2, DNAJA3, CUTA, AP2M1, ARL2BP, CAST, CBL, IRF3, TRAF2, SUGP2, NAE1, SRPK2, ADO, SMARCAL1, CLTB, RPL7A, RBM3, S100A6, MRPS10, RPL4, GIT1, RPL3, POLR2A, IMP4, FAH, NUSAP1, MYOF, POLR2E, ASMTL, TOMM20, IPO9, SRFBP1, TLN1, DNAJC19, S100A16, MTERF1, HELZ2, CCN2, G3BP1, LSM3, NECAP2, TUBB4B, MTPN, DNAJB4, IGHMBP2, SULF1, C8orf82, NXN, TTC4, NUP155, ACIN1, MRGBP, PDLIM7, PLIN3, LRRFIP1, EPHA4, SQOR, PSMB5, SNW1, MACROH2A1, MRPS2, MRPL18, RBM39, ZNF618, POLR1F, TUBB3, CLNS1A, MATR3, POLRMT, MYCBP, GRK6, METAP1, PCYT1A, ARMCX1, FBXO7, MRPS15, SPAG7, RPS4Y1, SNX9, PPP3R1, DERA, MIF, RSL1D1, PHB1, TFAM, DPYSL2, RPL22, DRG1, TRMT6, DPM1, SEC23A, MYO1C, RPA3, RPL14, PSMB6, PSMC5, RNF7, NACA, PSMB7, HNRNPH2, SUB1, HERC4, PRR14L, PSMC1, ATP5F1D, BRI3BP

Column: APHA-228-na-s002.xlsx-SupplementaryTab1-Unnamed_2
Caption: to detect proteins interacting with AKAP12 in migrating VEGF‐treated endothelial cells (Figure 4B, Table **S1**)  Click here for additional data file
Genes (560): AGO3, RPS9, G3BP2, PURA, YBX3, ACTB, HNRNPUL1, SLC25A5, RPLP1, DDX6, MRPS26, RPS24, PXDN, RPS3, DDX1, RAE1, SF1, FAU, MRPL14, ATXN2, AKAP12, SAMD4A, RPL38, KHDRBS3, THRAP3, H1-5, MRPS11, GBE1, FLNA, PNPT1, CELF1, RPL19, DDX3Y, RPL22, CARM1, HNRNPAB, SNRPD2, GTPBP4, PRMT5, TUBB, ZC3H7B, LGALS9, MRPL22, SRPK2, ERAL1, CAPZA1, YTHDF1, KHSRP, MYH9, G3BP1, TRA2B, TPM4, RPL7A, VIM, TMOD3, DHX15, RPL11, LSM12, RPS13, CPSF7, ZC3HAV1, POLR2H, H1-2, TJP1, SRSF9, CPEB4, CHTOP, COL8A1, DDX10, BCLAF1, TPM1, CORO1C, SRSF7, FASN, C1QBP, RPS11, PRPF19, SF3A1, RPS2, ILF3, TUBB4B, SNRPA, RBMS1, DDX28, VCP, HNRNPR, PNN, C11orf98, TARDBP, SNRPA1, RPL32, PLOD1, VWF, LMNA, UBAP2, SMARCC1, RPL36, PGAM5, POLR2C, MATR3, PABPN1, MRPS25, YTHDC2, NOP2, TFG, XTBD1, MRPL12, NAT10, DPF2, RBM14, RBM19, TTN, SYF2, SRP14, H3C15, RPL35A, PWP1, PDIA6, FASTK, RPL3, RPL14, MRPS5, ILF2, IGF2BP1, ACTL6A, SS18, RPS14, PTBP1, PHF5A, NCBP2, ZFP36L1, TXNDC5, PRDX1, CAV1, CCDC80, MRPL43, HNRNPH3, RPL35, RPL31, MYH10, FXR2, RPS21, KPNB1, YWHAG, SPATS2L, RBM3, RPS17, SDHB, POFUT2, HNRNPM, DAZAP1, HNRNPL, MRPS35, RSL1D1, YTHDF3, AHCY, ANGPT2, RPL30, CLEC11A, LARP4, USP10, SUN1, MRPL21, MRPS31, LOXL2, MRPL13, DDX17, MRPL18, CD59, MAP4, ZNF326, BAG4, DDX18, SON, NOL7, TXN, EWSR1, ARPC1B, MYL12B, NOC4L, RPL13, PRKRA, SF3B2, TNRC6B, PHAX, PPIA, XRCC5, RPL7, TCHH, CAVIN1, CAPZA2, RPL37A, AKAP8, CDK13, HNRNPK, MRPS34, ARPC3, MRM3, SNU13, SHFL, MRPS27, RPL28, DDX21, RPL29, MCRIP1, YBX1, RBM45, POLR2A, LRPPRC, RBMS2, HSPA8, SNRPF, HSP90AB1, LSM7, FXR1, DPY30, UBAP2L, FRYL, MRPS10, MRPL39, RPS18, MYBBP1A, RRS1, NHP2, GADD45GIP1, SS18L1, UTP18, LSM3, ATP13A5, HSPD1, SMARCE1, SNRPC, HNRNPA3, SNRPE, YWHAE, RPL6, RPL18, RBM5, RPS20, MRPL53, ZFR, TSLIG3A, SEC24D, LGALS1, MRPS28, NOP58, LARP1, NIFK, CAPRIN1, NES, EMG1, SF3A2, ABLIM1, RAMAC, SEC16A, SNRNP200, SEC24A, HMGA2, ACTG1, MRPL1, RPA2, NOLC1, MRPS22, FUS, RPL21, ERG, SPATS2, SERBP1, XRCC6, PDLIM4, RNMT, HSPG2, MRPS2, MRPL17, MRPL15, CKAP4, RPL12, RBFOX2, RTCB, SMARCC2, TIA1, RPL5, RPS27A, MRPS16, ATAD3A, RPL8, NUFIP2, RPS5, TUBB4A, SDHA, GNL3, PDCD6IP, DDX3X, SYNCRIP, H1-4, PRSS3, DNAJC10, FUBP1, FMR1, IGF2BP3, NONO, RPL27A, SNRPB2, BANF1, HNRNPU, QKI, RPS4Y1, RPL23, LOX, MRPS15, RPLP2, XRN2, POLR2F, FUBP3, SF3B1, MYL6, TAF15, SLC25A6, NCBP1, MRPL11, HMGA1, HNRNPD, HNRNPDL, MRPL57, SEC23A, PNMA2, AKAP8L, ACTR2, TGM2, MRPS23, GRSF1, IGLL5, RPS25, ALYREF, GAR1, RBM7, NGRN, RPS28, SNRNP70, SVIL, ACTR3, LMNB1, MRPS18C, PCMT1, MTREX, SPTBN1, SEC13, FARS2, HNRNPH2, CAD, MRPS9, RPL24, TOP2A, MVP, SSBP1, RPL23A, H3-7, RPS8, DPT, RPS4X, ZNF512, H1-3, SMU1, MEPCE, RPL18A, DDX50, DHX9, HSPA9, KHDRBS1, GRN, DKC1, RRBP1, MRPL50, ZNFX1, MRPL28, SEC24B, PARP1, TRNAU1AP, HNRNPA0, HNRNPA2B1, U2SURP, SERPINB12, RAN, POLR2B, SUPV3L1, MRPL49, ZCCHC8, HSP90B1, SAFB, RPS12, NOP56, TNRC6C, SNX9, DAP3, PRRC2C, YWHAB, SSB, STAU2, ERH, H4C1, PRMT1, IGF2BP2, DDX5, SP7, CFL1, RALY, H3C1, MRPL24, KLHL22, SMARCA2, CCDC86, ADAR, MMRN1, PABPC4, PLEC, ZCCHC3, EIF4A3, MIF, PRPF39, ELOB, IFI16, HNRNPF, SRSF10, PXN, H1-10, MACF1, HSPA5, FARSA, SERPINE1, RCC1L, PTCD3, HNRNPH1, RPL9, SRSF1, MRPS14, RPL15, DLAT, WDR36, PARP4, RBM26, MSI2, PURB, SF3B5, CTSB, EEF2, KRT18, RPS29, FLNB, DNAJA3, RPL34, FBL, UGGT1, RPS16, HNRNPC, H1-0, IPO5, HSPB1, ARID1B, RPS15, SF3A3, CCAR2, MKRN2, SRSF3, NPM1, MRPS6, RPS3A, FMOD, YLPM1, UPF1, EBNA1BP2, RPS19, IK, MACROH2A1, C8orf33, SFPQ, NUCLEOLIN, RPS15A, EIF2AK2, SNRPD1, CLTC, YTHDF2, RPS23, FAM120A, SRI, P4HB, MRPS21, TRIM21, SF3B3, MRPL9, YWHAZ, MRPS18B, MRPS33, SMARCA4, MYH14, RPL4, STAU1, RPL10A, CAPZB, RTRAF, CSDE1, SF3B4, MAP7D1, SMARCD2, ACTN1, TNRC6A, MRPL41, TRO, PARP12, SMARCB1, MRPS7, SRSF5, FN1, H1-1, AHNAK, GLYR1, TINAGL1, CBX3, ATXN2L, SEC23B, RPL10, DHX30, TRA2A, NUP93, SNRPD3, RPS6, DHX36, MRPL3, MRPL51, ANXA7, ELAVL1, PRPF8, PUM1, SEC24C, AGO2, BRIX1, LSM14A, TIAL1, MRPL4, TMCC3, NOP10, RPSA, YWHAQ, NOP16, MRPL44, RPS7, PCBP2, AGO1, MRPL30, HP1BP3, RPA3, RPL27, ARID1A, PABPC1, GAPDH, ZNRD2, MOV10, MRPL19, RBM28, RBMS3, SRSF6
